Paper: PMC3784162
Source: Rummagene, which extracts columns of genes from supplementary tables. Genes are given as human symbols even where the study used another organism, and not in the table's order.

Column: imm0140-0153.pdf-2-Negative_regulators
Genes (7): ADAM15, CYLD, IFT54, OTUD5, SARM1, TNFAIP3, TRIM38

Column: imm0140-0153.nxml--Target
Caption: these, we discuss recent advances in the regulation of TRIF, TRAF3, RIP1 and TRAF6 (**Table 1**)  Endogenous negative regulators of the TLR3-TRIF pathwayTRIFTAGCD11b/Cbl-bTRIM38Triad3AADAM15TRAF3MIP-T3RIP1RIP3TRAF6A20TANKPellino-3USP4SHPNLRX1
Genes (11): ADAM15, IFT54, NLRX1, NR0B2, TANK, TICAM1, TNFAIP3, TRAF3, TRAF6, TRIM38, USP4
